Paper: PMC6778914
Source: Rummagene, which extracts columns of genes from supplementary tables. Genes are given as human symbols even where the study used another organism, and not in the table's order.

Column: BMRI2019-3273045.nxml--Unnamed_0
Caption: than the intercorrelation values between constructs. Therefore, this is also valid. Tables 2 and **3**  Correlation matrix among constructsACCCCSJBMSNCOHSOCSPSSTI
Genes (6): ASAH1, CS, RHAG, BGLAP, MTR, TFF2
